Paper: PMC4305320
Gene lists read by software from the paper's tables and supplementary files (Rummagene). Names were converted to human gene symbols, whatever the organism studied; row order is not kept.

Column: pone.0116753.s004.xlsx-Sheet1-Table_S4_Reported_somatic_mutation_in_COSMIC
Caption: (S3 Table), and 25 of them were previously reported in CRC or endometrium carcinoma (**S4 Table**)  Reported somatic mutation in COSMIC v67 database.(XLSX)  Click here for additional data file
Genes (11): AMER1 APC ARID1A BRAF CTNNB1 FBXW7 KIT PIK3CA PTEN SMAD4 TP53

Column: pone.0116753.s003.xlsx-table_s3-Table_S3_New_somatic_mutation_in_Chinese_CRC_cohort
Caption: we identified 212 candidate somatic mutations (S2 Table); 187 were reported as novel mutations (**S3 Table**)  New somatic mutations detected by VarScan2.(XLSX)  Click here for additional data file
Genes (34): ABL1 AKT2 AMER1 APC ARID1A BRAF CDK4 CDKN2A CSF1R CTNNB1 EGFR ERBB2 FBXW7 FGFR1 FGFR2 FLT3 HRAS JAK2 JAK3 KIT KRAS MET MYC NRAS PDGFRA PIK3CA RB1 SMAD2 SMAD3 SMAD4 SOX9 TCF7L2 TP53 VHL

Column: pone.0116753.s002.xlsx-table_s2-Table_S2_Somatic_mutations_with_P-value_lower_than_5xe-5
Caption: were regarded as high confidence variants. In total, we identified 212 candidate somatic mutations (**S2 Table**)  Candidate somatic mutations with P-value lower than 5×10-5.(XLSX)  Click here for additional data file
Genes (35): ABL1 AKT2 AMER1 APC ARID1A BRAF CDK4 CDKN2A CSF1R CTNNB1 EGFR ERBB2 FBXW7 FGFR1 FGFR2 FLT3 HRAS JAK2 JAK3 KIT KRAS MET MYC NRAS PDGFRA PIK3CA PTEN RB1 SMAD2 SMAD3 SMAD4 SOX9 TCF7L2 TP53 VHL
